Paper: PMC11806006
Source: Rummagene, which extracts columns of genes from supplementary tables. Genes are given as human symbols even where the study used another organism, and not in the table's order.

Column: 41419_2025_7396_MOESM1_ESM.pdf-1-PCR_primer_list
Genes (6): ICAM1, IL1B, TNF, GAPDH, NLRP3, VEGFA
